Paper: PMC5868164
Source: Rummagene, which extracts columns of genes from supplementary tables. Genes are given as human symbols even where the study used another organism, and not in the table's order.

Column: jcav09p0968.nxml--Gene
Caption: 17 genes deviated from Hardy-Weinberg equilibrium in the patient and control groups (P>0.05) (Table **6**)  Genotype characteristics of selected SNPsXPGCYP1A1OGG1ERCC5RAD51ERCC1MMP2MMP9
Genes (7): MMP2 RAD51 OGG1 ERCC1 ERCC5 CYP1A1 MMP9
